Gene lists read by software from the paper's tables and supplementary files (Rummagene). Names were converted to human gene symbols, whatever the organism studied; row order is not kept.

Genes (145): ADM, AGRN, ANGPTL1, ANGPTL4, APOA1, APP, AREG, BMP2, BMP4, BMP8B, C1QL1, C3, CADM1, CALCA, CALCB, CCL28, CD46, CD55, CD99, CDH1, CDH2, CDH3, CEACAM1, CEACAM6, CLDN1, CLDN2, CLDN3, COL1A1, COL1A2, COL3A1, COL4A1, COL4A2, COL6A1, COL6A2, COL9A2, COL9A3, CSF1, CTF1, CX3CL1, DLL3, DLL4, DSC2, EFNA1, EFNA3, EFNA4, EFNA5, EFNB1, EFNB2, ENHO, F11R, F2, FGF9, FLRT2, FLRT3, FN1, GDF11, GDF15, GDF7, GRN, GZMA, HBEGF, HLA-E, HSPG2, ICAM1, IGF1, IGFBP3, IL17C, IL1B, IL34, INHBA, INHBB, JAG1, JAG2, JAM3, KITLG, KLK2, KLK5, KLK6, KLK7, KNG1, LAMA1, LAMA5, LAMB1, LAMB2, LAMB3, LAMC1, LAMC2, LGALS9, LIF, LPAR2, LRFN4, MDK, MIF, MPZL1, NAMPT, NCAM1, NECTIN1, NECTIN3, NRG2, NRXN1, NRXN3, NTS, OCLN, PCDHA10, PCDHA12, PCDHB2, PCDHGA10, PLG, PPIA, PRNP, PSAP, PTN, PTPRM, RBP4, SEMA3B, SEMA3C, SEMA3E, SEMA4A, SEMA4C, SEMA4D, SEMA4G, SEMA5A, SEMA6A, SEMA6D, SPP1, TENM1, TENM3, TGFA, TGFB1, TGFB2, TGM2, THBS1, THBS3, TNC, TNF, TNFSF10, TNFSF12, TNFSF14, TNFSF15, TNR, VTN, WNT11, WNT5B, WNT6, WNT7B
Column: crc-26-0305_table_s7_suppst7.xlsx-Table_S7_-_All_CellChat-inferre-Unnamed_2

Genes (112): ABCA1, ACVR2B, ADGRB3, ADGRE5, ADGRG1, ADGRG6, ADGRL1, ADGRL2, BDKRB2, BSG, CADM1, CALCRL, CCR10, CD44, CD47, CD74, CD99, CD99L2, CDH1, CDH2, CDH3, CEACAM6, CLDN1, CLDN2, CLDN3, CLSTN1, CLSTN3, CSF1R, CX3CR1, DAG1, DSG2, EGFR, EPHA1, EPHA2, EPHA4, EPHA7, EPHB2, EPHB3, EPHB4, ERBB3, ERBB4, F11R, F2RL1, FGFR1, FGFR2, FGFR3, FGFR4, FLRT2, FLRT3, FZD1, FZD3, FZD5, FZD6, FZD7, GPR19, GPR37, IGF1R, JAG1, JAM3, KIT, KLRC2, LRP1, LTBR, MPZL1, NCAM1, NECTIN1, NECTIN2, NECTIN3, NECTIN4, NLGN1, NOTCH1, NOTCH2, NOTCH3, NTSR2, NUCLEOLIN, OCLN, P4HB, PARD3, PCDHA10, PCDHA12, PCDHB2, PCDHGA10, PILRB, PLAUR, PLXNA1, PLXNA2, PLXNA3, PLXNB1, PLXNB2, PLXND1, PTPRC, PTPRD, PTPRF, PTPRM, PVR, SDC1, SDC2, SDC3, SDC4, SORL1, SORT1, STRA6, SV2B, TGFBR2, TMEM219, TNFRSF10A, TNFRSF12A, TNFRSF14, TNFRSF1A, TNFRSF1B, TNFRSF21, TNFRSF25
Column: crc-26-0305_table_s7_suppst7.xlsx-Table_S7_-_All_CellChat-inferre-Unnamed_3

Paper: PMC13583505
